Paper: PMC11061384
Source: Rummagene, which extracts columns of genes from supplementary tables. Genes are given as human symbols even where the study used another organism, and not in the table's order.

Column: DataSheet_2.csv--Unnamed_0
Genes (24): ATG12 ATG5 CSNK2A2 CSNK2B FUNDC1 MAP1LC3A MAP1LC3B MFN1 MFN2 PGAM5 PINK1 PRKN RPS27A SQSTM1 SRC TOMM20 TOMM22 TOMM40 TOMM70 UBA52 UBB UBC ULK1 VDAC1
